Paper: PMC4284037 (part 3 of 3)
Source: Rummagene, which extracts columns of genes from supplementary tables. Genes are given as human symbols even where the study used another organism, and not in the table's order.

Column: eji0044-1866-SD2.xlsx-vs_FICOLL_b_CD3MACS-Gene_Symbol
Caption: Supplementary
Genes (77): ACTB, ADGRG1, AFG2B, BCOR, BRWD1, BTG1, CBLL1, CCDC174, CCL4, CCNL1, CCT2, CFL2, CIRBP, CNNM2, COX17, CXCR4, DCAF1, DCUN1D1, DYNLT2, EIF4A2, EXOC5, FGFBP2, FGFR1OP2, FNTA, GZMB, GZMH, H3-3B, HAPSTR1, HBA2, HBB, HSPD1, IPO11, ITGAM, KBTBD2, KLF12, KLHL6, LARP7, LIMS3, LYZ, MED23, MGAT4A, NBR1, PAPOLA, PCBP2, PCIF1, PCLAF, PTAR1, RAPGEF2, RBM7, RC3H2, RNF103, RPL10, RPL23, RPL37A, RPS24, SAMHD1, SKP2, SLC2A3, SMC1A, SNAPC3, SRSF1, SRSF3, STAT1, TAF1D, TAGAP, TLK1, TM2D3, TNF, TRA2B, TRIM23, XRN2, ZBP1, ZBTB24, ZNF24, ZNF257, ZNF540, ZNF644

Column: eji0044-1866-SD2.xlsx-vs_LYSIS_4_C-Gene_Symbol
Caption: Supplementary
Genes (180): ACOX1, ACP1, ACTB, ADPRM, AIP, AKIRIN2, ALKBH5, ALKBH7, ARF1, ARFGEF1, ARHGDIB, ARID4B, ARPC1B, ARPC5, ATF7IP, ATP6V1H, BCL10, BLVRA, BTG1, C19orf53, C6orf62, CAPRIN1, CCT2, CD69, CD99, CFL1, CNPY3, COPZ1, CRTAP, CXCR4, DAZAP2, DCXR, DDX17, DENND1B, DGKA, DUSP1, DYM, EIF5A, EIF5B, ELP5, EMG1, ENO1, EPG5, ERG28, ERGIC3, FARS2, FBLN5, FBXO32, FH, FIS1, FNBP4, FUS, FYB1, GADD45GIP1, GANAB, GAPDH, GATD3, GDI2, GIMAP5, GLMN, GOLGA2, GPI, H2BC21, HACD2, HBA2, HBB, HIVEP2, HPCAL1, HSP90AB1, ICAM2, IER2, IFI30, IL23A, INPP5D, IRF9, JAK1, JUN, KLHL28, KLHL8, LCK, LSM4, LTAP1, LYZ, MAD1L1, MALSU1, MARCHF7, MAT2B, MAX, MDN1, MEI1, MGAT4A, MLIP, MLX, MORF4L2, MPV17, MRPL42, MSL1, NKTR, NOLC1, NR1D2, OXA1L, P2RX4, P4HB, PDIA3, PGAP1, PHF23, PLAA, PPP1CA, PPP1R7, PPP4R3B, PRDX5, PRNP, PRPF31, PRRC2C, PSMB1, PSMC3, PSMD10, PSMD6, PTPRC, PYCR2, RAB5A, RAC2, RALGDS, RASEF, REPS1, RHOA, RPL13, RPL27A, RPS11, SCAF4, SCOC, SELENOM, SELENOW, SLAMF1, SLC20A1, SLC39A6, SMC4, SNRPB, SPTBN1, SRGN, SRPRB, SS18, SSBP2, STIP1, STK4, TAF9B, TAGLN2, TIGD1, TIMP1, TMEM230, TMEM9, TMEM9B, TNF, TRA, TRIM27, TSC22D3, TUBB, TUSC2, TXN2, U2AF1L4, UBE2M, UQCRC1, USF1, VIM, VMA12, VPS13D, XPNPEP1, YBX1, YIPF5, YLPM1, ZAP70, ZBTB24, ZC3H7B, ZFP36L2, ZFR, ZMYM2, ZMYM5, ZNF512, ZNF644, ZNF718

Column: eji0044-1866-SD2.xlsx-vs_LYSIS_20_C-Gene_Symbol
Caption: Supplementary
Genes (346): ABCC5, ABCD3, ABT1, ACTR2, AFF4, AFG2B, AGBL3, AKAP13, ALKBH7, ANAPC5, ANKHD1, ANKRD28, ANKRD36B, ANKRD46, ARID4B, ARID5B, ARMC8, ARSB, ATF7IP, ATM, ATP6V1H, ATRX, ATXN1, AVIL, BAG4, BCL10, BCLAF1, BLZF1, BOD1L1, BRD7, BTG1, C11orf71, C5orf24, C6orf62, CBLL1, CCDC18, CCDC186, CCNL1, CCSER2, CD44, CD69, CDC14A, CEACAM21, CELF2, CEP290, CEP350, CEP78, CFAP68, CHST11, CIRBP, CITED2, CLASP2, CLIP1, CNNM2, CNOT2, CNST, CPEB4, CREBRF, CSNK1A1, CSTF3, CXCR4, CXorf38, DDX17, DENND4C, DIP2A, DLG1, DMAC1, DNASE1, DOCK10, DOCK5, DOCK9, DPP8, DUSP1, DYM, DYNLT2, EED, EHBP1, EIF1, EIF4G1, EIF5A, EMG1, EPC1, EPG5, ERCC6L2, ESCO1, ETNK1, ETS1, FANCF, FBLN5, FBXO32, FBXO9, FIS1, FOS, FOSB, FOXP1, FRG1, FUS, FYB1, GADD45GIP1, GGNBP2, GLMN, GOLGA2, GPR18, GTF3C3, H2AJ, H3-3B, HACD2, HBA2, HBB, HECTD1, HEXIM1, HEXIM2, HINT1, HINT3, HIRIP3, HNRNPDL, HNRNPM, HTRA4, IER2, IFI30, IFIT5, IFNG, IFT25, IPO11, IPO9, IQGAP1, IWS1, JMY, JUN, JUNB, KCMF1, KHDC4, KIF21A, KLF12, KLHL24, KLHL28, KMT2A, KRT85, LCP2, LIMS3, LRCH3, LTN1, LUC7L3, LYST, LYZ, MAF, MALSU1, MAP4K4, MAP4K5, MARK3, MBNL1, MDFIC, MDN1, MED17, MED18, MED21, MED28, MEX3C, MGAT4A, MIS18BP1, MLLT3, MOB1A, MORF4L2, MPZL3, MRPL27, MRPL35, MRPS14, MSL3, MYLIP, NAA16, NAB1, NAPB, NBR1, NDUFB8, NEK4, NFAT5, NIPBL, NKTR, NOL12, NPHP3, NR4A2, NUP153, NUP43, ODR4, PABIR1, PABPN1, PARG, PATJ, PCF11, PCMTD1, PDE4B, PDE4D, PDIA3, PELI1, PGAP1, PHC3, PHF3, PHLDA1, PIAS2, PIGL, PIGM, PIK3C2A, PLPP6, PMM2, PNISR, PNN, PPA2, PPM1A, PPP1R3E, PPP4R3B, PRDX5, PRG4, PSMB2, PSMC3IP, PSMD6, PSPC1, PTP4A1, PTPRC, PURB, RAB5A, RALGAPA1, RALGAPB, RALGDS, RAPGEF2, RASEF, RBAK, RBBP6, RBM33, RBM39, RBM7, REPS1, REV3L, RGCC, RGS1, RNF103, RNF19A, RNF213, RNMT, RORA, RPP30, RPS11, RPS24, RPS27, RPS27A, RUNX1, SAMHD1, SAMSN1, SELENOH, SETD2, SF1, SFN, SFPQ, SKP2, SLC30A1, SLC35A2, SMC3, SMC4, SMC5, SMCHD1, SMG1, SMN1, SON, SOS1, SP100, SPATA13, SPIN3, SRGAP2C, SRGN, SRPRB, SRSF1, STK17B, STK4, STRN, STT3B, STX16, TAF15, TAFA1, TARDBP, TCAF1, TENT2, TENT5C, TIGD1, TIMM8B, TLR1, TM2D3, TMCC1, TMED4, TMEM107, TMEM43, TMEM60, TMEM63A, TMEM9B, TNPO1, TOX4, TPR, TRA, TRAK2, TRIM13, TRIM73, TRPM7, TTC14, TTC3, TTC7A, UGCG, UQCC1, USF1, USP7, VCPIP1, VMA12, VPS13D, WDR36, WDR37, WDR5B, WIPF1, WNK1, XAF1, YIPF5, ZBED8L, ZBTB24, ZBTB25, ZC3H7B, ZFAND5, ZFC3H1, ZFR, ZMYM2, ZMYM5, ZNF195, ZNF207, ZNF226, ZNF24, ZNF254, ZNF267, ZNF273, ZNF43, ZNF451, ZNF512, ZNF540, ZNF606, ZNF611, ZNF638, ZNF644, ZNF655, ZNF665, ZNF718, ZNF721, ZNF800
